Gene lists read by software from the paper's tables and supplementary files (Rummagene). Names were converted to human gene symbols, whatever the organism studied; row order is not kept.

Genes (519): ABCB4 ABCB9 ACAP1 ACHE ACP5 ADAM28 ADAMDEC1 ADAMTS3 ADGRE1 ADGRE2 ADGRE3 ADGRG3 ADRB2 AIF1 AIM2 ALOX15 ALOX5 AMPD1 ANGPT4 ANKRD55 APOBEC3A APOBEC3G APOL3 APOL6 AQP9 ARHGAP22 ARRB1 ASGR1 ASGR2 ATP8B4 AZU1 BACH2 BANK1 BARX2 BCL11B BCL2A1 BCL7A BEND5 BFSP1 BHLHE41 BIRC3 BLK BMP2K BPI BRAF BRSK2 BST1 BTNL8 C1orf54 C3AR1 C5AR1 C5AR2 CA8 CAMP CASP5 CCDC102B CCL1 CCL13 CCL14 CCL17 CCL18 CCL19 CCL20 CCL22 CCL23 CCL4 CCL5 CCL7 CCL8 CCND2 CCR10 CCR2 CCR3 CCR5 CCR6 CCR7 CD160 CD180 CD19 CD1A CD1B CD1C CD1D CD1E CD2 CD209 CD22 CD244 CD247 CD27 CD28 CD300A CD33 CD37 CD38 CD3D CD3E CD3G CD4 CD40 CD40LG CD5 CD6 CD68 CD69 CD7 CD70 CD72 CD79A CD79B CD80 CD86 CD8A CD8B CD96 CDA CDC25A CDH12 CDHR1 CDK6 CEACAM3 CEACAM8 CEMP1 CFP CHI3L1 CHI3L2 CHST15 CHST7 CLC CLEC10A CLEC2D CLEC4A CLEC7A CLIC2 CMA1 CMKLR2 COL8A2 COLQ CPA3 CR2 CREB5 CRISP3 CRTAM CRYBB1 CSF1 CSF2 CSF3R CST7 CTLA4 CTSG CTSW CXCL10 CXCL11 CXCL13 CXCL3 CXCL5 CXCL9 CXCR1 CXCR2 CXCR5 CXCR6 CYP27A1 CYP27B1 DACH1 DAPK2 DCSTAMP DEFA4 DENND5B DEPDC5 DGKA DHRS11 DHX58 DPEP2 DPP4 DSC1 DUSP2 EAF2 EBI3 EFNA5 EGR2 ELANE EPB41 EPHA1 EPN2 ETS1 ETV3 FAM124B FAM174B FASLG FBXL8 FCER1A FCER2 FCGR2B FCGR3B FCMR FCN1 FCRL2 FES FFAR2 FLT3LG FLVCR2 FOSB FOXP3 FPR1 FPR2 FPR3 FRK FRMD4A FRMD8 FZD2 FZD3 GAL3ST4 GALR1 GASK1B GFI1 GGT5 GIPR GNG7 GNLY GPC4 GPR171 GPR18 GPR183 GPR19 GPR25 GPR65 GRAP2 GSTT1 GYPE GZMA GZMB GZMH GZMK GZMM H2AC8 HAL HCK HDC HESX1 HHEX HIC1 HK3 HLA-DOB HLA-DQA1 HNMT HOXA1 HPGDS HPSE HRH1 HSPA6 HTR2B ICA1 ICOS IDO1 IFI44L IFNA10 IFNG IGSF6 IL12B IL12RB2 IL17A IL18R1 IL18RAP IL1A IL1B IL21 IL26 IL2RA IL2RB IL3 IL33R IL4 IL4R IL5 IL5RA IL7 IL7R IL9 INKA2 IRAG2 IRF8 ITK KCNA3 KCNG2 KIR2DL1 KIR2DL4 KIR2DS4 KIR3DL2 KIRREL1 KLRB1 KLRC3 KLRC4 KLRD1 KLRF1 KLRG1 KLRK1 KYNU LAG3 LAIR2 LAMP3 LAT LCK LEF1 LHCGR LILRA2 LILRA3 LILRA4 LILRB2 LIME1 LST1 LTA LTB LTC4S LY86 LY9 MACF1 MAGEA11 MAK MAN1A1 MANEA MAP3K13 MAP4K1 MAP4K2 MAP9 MARCHF3 MARCO MAST1 MBL2 MEFV MEP1A MGAM MICAL3 MMP12 MMP25 MMP9 MNDA MROH7 MS4A1 MS4A2 MS4A3 MS4A6A MSC MXD1 MYB MZB1 NAALADL1 NCF2 NCOR2 NCR3 NFE2 NIPSNAP3B NKG7 NLRP3 NMBR NME8 NOD2 NOX3 NPAS1 NPIPB15 NPL NR4A3 NTN3 NTRK1 ORC1 OSM P2RX1 P2RX5 P2RY10 P2RY13 P2RY14 P2RY2 PADI4 PAQR5 PASK PAX7 PBXIP1 PCDHA5 PDCD1 PDCD1LG2 PDE6C PDK1 PGGHG PGLYRP1 PIK3IP1 PKD2L2 PLA1A PLA2G7 PLCH2 PLEKHF1 PLEKHG3 PMCH PNOC PPBP PPFIBP1 PRF1 PRG2 PRR5L PSG2 PTGDR PTGER2 PTGIR PTPRCAP PTPRG PVRIG QPCT RAB27B RADX RALGPS2 RASA3 RASGRP2 RASGRP3 RASSF4 RCAN3 REN RENBP REPS2 RGS1 RGS13 RIPOR2 RNASE2 RNASE6 RPL10L RRP12 RRP9 RSAD2 RUBCNL RYR1 S100A12 S1PR5 SAMSN1 SCN9A SEC31B SELL SEPTIN5 SEPTIN8 SERGEF SH2D1A SIGLEC1 SIK1 SIRPG SIT1 SKA1 SKAP1 SLAMF1 SLAMF8 SLC12A1 SLC12A8 SLC15A3 SLC2A6 SLC7A10 SLCO5A1 SMPD3 SMPDL3B SOCS1 SP140 SPAG4 SPIB SPOCK2 SSX1 ST3GAL6 ST6GALNAC4 ST8SIA1 STAP1 STEAP4 STXBP6 TBX21 TCF7 TCL1A TEC TEP1 TGM5 TLR2 TLR7 TLR8 TMEM156 TMEM255A TNFAIP6 TNFRSF10C TNFRSF11A TNFRSF13B TNFRSF17 TNFRSF4 TNFSF14 TNIP3 TOP6BL TPSAB1 TRAF4 TRAT1 TREM1 TREM2 TREML2 TRIB2 TRPM4 TRPM6 TSHR TTC38 TXK TYR UBASH3A UGT1A8 UGT2B17 UPK3A VILL VNN1 VNN2 VPREB3 WNT5B WNT7A ZAP70 ZBP1 ZBTB10 ZBTB32 ZFP36L2 ZNF135 ZNF165 ZNF222 ZNF286A ZNF324 ZNF442
Column: mmc3.xlsx-LM22_2-Gene_symbol

Genes (45): AARS1 ACADM AK3 BET1L CALU CERS6 COQ6 COQ9 COX5B COX6B1 COXFA4 DLST DUSP22 ECHS1 ENTPD5 FCN2 FCN3 FGA GAPDHS GOLGB1 GOLIM4 GOLM1 GOLPH3L HADH HBB ITGA2B ITGB3 LBP LTF MAOB MMP8 MPP1 NDUFA1 NUDCD3 PDHX PGM3 PLN RAC1 RHEB RNF185 S100A12 SFRP2 SLC39A7 TBL2 VTN
Column: mmc4.xlsx-clustering_marker_of_cell_lines-gene

Paper: PMC11513834
